Paper: PMC7078222
Gene lists read by software from the paper's tables and supplementary files (Rummagene). Names were converted to human gene symbols, whatever the organism studied; row order is not kept.

Column: 41598_2020_61886_MOESM2_ESM.xlsx-SN_Fibro_Myoblast_Hypo_Rhein_o-Unnamed_6
Caption: Secretome analyses identified a total of 2,**1**  Dataset 1
Genes (1763): A2M, A4GALT, AARS1, ABAT, ABCF1, ABHD11, ABHD14B, ABI3BP, ABRACL, ACAA1, ACAA2, ACAT1, ACAT2, ACBD3, ACE, ACLY, ACO1, ACO2, ACOT7, ACP1, ACTA2, ACTN1, ACTN2, ACTN4, ACTR1A, ACTR2, ACTR3, ACY1, ADA, ADAM10, ADAM12, ADAM15, ADAM17, ADAM19, ADAM9, ADAMTS1, ADAMTSL1, ADD1, ADH5, ADI1, ADISSP, ADK, ADPRS, ADSL, ADSS2, AEBP1, AFM, AFP, AGA, AGL, AGRN, AGT, AHCY, AHNAK, AHSA1, AHSG, AIFM1, AIMP1, AIMP2, AK1, AK2, AK3, AKAP12, AKR1A1, AKR1B1, AKR1C1, AKR1C2, AKR1C3, AKR1D1, AKR1E2, AKR7A2, ALAD, ALB, ALCAM, ALDH16A1, ALDH1A3, ALDH1B1, ALDH2, ALDH9A1, ALDOA, ALDOC, AMDHD2, AMIGO2, AMPD2, AMY1A, ANG, ANGPTL2, ANGPTL4, ANK3, ANKFY1, ANP32A, ANP32B, ANP32E, ANPEP, ANTXR1, ANXA1, ANXA10, ANXA11, ANXA2, ANXA4, ANXA5, ANXA6, ANXA7, AP1B1, AP1G1, AP1M1, AP2A1, AP2A2, AP2B1, AP2M1, AP2S1, AP3B1, APCS, APEH, APEX1, API5, APLP2, APOA1, APOD, APOE, APOH, APOM, APP, APRT, ARCN1, ARF4, ARG1, ARHGAP1, ARHGAP35, ARHGDIA, ARHGDIB, ARL3, ARL8B, ARPC1A, ARPC1B, ARPC2, ARPC3, ARPC4, ARPC5, ARPC5L, ARSA, ARSB, ASAH1, ASL, ASPH, ATIC, ATP1A1, ATP1B3, ATP2B4, ATP5F1A, ATP5F1B, ATP6AP1, ATP6AP2, ATP6V1A, ATP6V1B2, ATP6V1C1, ATP6V1E1, ATP6V1G1, ATP6V1H, ATRN, AXL, AZGP1, B2M, B3GNT2, B3GNT9, B4GALT1, B4GALT5, B4GALT7, B4GAT1, BANF1, BASP1, BAX, BCAM, BCAT1, BCAT2, BGN, BKGD, BLMH, BLVRA, BLVRB, BMP1, BPGM, BPIFA1, BPNT1, BPNT2, BSG, BST1, BTD, BZW1, BZW2, C16orf89, C1QBP, C1QTNF1, C1QTNF3, C1QTNF5, C1R, C1RL, C1S, C2, C3, C4A, C4B, C7, CA11, CA12, CAB39, CAB39L, CABP7, CACNA2D1, CACYBP, CAD, CALD1, CALR, CALU, CAMK2D, CAND1, CANT1, CANX, CAP1, CAP2, CAPN1, CAPN2, CAPNS1, CAPRIN1, CAPZA1, CAPZA2, CAPZB, CARS1, CASP14, CASP3, CAST, CAT, CAV1, CAVIN1, CBR1, CBR3, CCBE1, CCDC33, CCDC80, CCL2, CCN1, CCN2, CCT2, CCT3, CCT4, CCT5, CCT6A, CCT7, CCT8, CD109, CD14, CD151, CD248, CD276, CD36, CD44, CD47, CD55, CD59, CD63, CD81, CD82, CD9, CD93, CD99, CDC37, CDC42, CDH11, CDH13, CDH2, CDH23, CDH24, CDH5, CDH6, CDK5RAP2, CDO1, CDV3, CEMIP, CEMIP2, CEP290, CFAP100, CFAP44, CFB, CFD, CFH, CFI, CFL1, CFL2, CGREF1, CHI3L1, CHID1, CHMP3, CHPF, CHST12, CHST14, CHST3, CIRBP, CKAP4, CKB, CLDN11, CLEC11A, CLEC3B, CLIC1, CLIC4, CLMP, CLN3, CLN5, CLSTN1, CLSTN2, CLSTN3, CLTA, CLTB, CLTC, CLU, CMBL, CMPK1, CNDP2, CNN2, CNN3, CNPY2, CNRIP1, COL11A1, COL12A1, COL14A1, COL16A1, COL18A1, COL1A1, COL1A2, COL21A1, COL2A1, COL3A1, COL4A1, COL4A2, COL4A3, COL5A1, COL5A2, COL5A3, COL6A1, COL6A2, COL6A3, COL8A1, COLEC12, COLGALT1, COLGALT2, COPA, COPB1, COPB2, COPE, COPG1, COPS2, COPS3, COPS4, COPS5, COPS6, COPS7A, COPS8, COPZ1, CORO1B, CORO1C, COTL1, CP, CPA4, CPD, CPE, CPNE1, CPOX, CPPED1, CPQ, CPS1, CRABP2, CREG1, CRELD2, CRIM1, CRIP2, CRK, CRKL, CRLF1, CRTAP, CRYAB, CRYZ, CS, CSE1L, CSF1, CSPG4, CSRP1, CSRP2, CST1, CST3, CST6, CSTA, CSTB, CTBP2, CTBS, CTH, CTHRC1, CTNNA1, CTNNB1, CTSA, CTSB, CTSC, CTSD, CTSF, CTSH, CTSK, CTSL, CTSS, CTSV, CTSZ, CTTN, CUL1, CUL4B, CUTA, CXCL12, CYB5R2, CYB5R3, CYCS, CYFIP1, CYGB, CYRIB, CYTL1, CZIB, DAG1, DARS1, DBI, DBN1, DBNL, DCBLD2, DCD, DCLK1, DCN, DCPH1, DCPS, DCTD, DCTN1, DCTN2, DCUN1D1, DDAH1, DDAH2, DDB1, DDT, DDX1, DDX39B, DDX3X, DERA, DHX9, DKK1, DKK3, DLD, DLST, DMKN, DNAH8, DNAJC10, DNAJC11, DNAJC3, DNASE2, DNM1L, DNPEP, DPP3, DPP4, DPP7, DPP9, DPYSL2, DPYSL3, DPYSL4, DSG1, DSP, DSTN, DTD1, DTD2, DUSP3, DYNC1H1, DYNC1I2, DYNLL2, ECE1, ECH1, ECHS1, ECI1, ECM1, ECM2, EDF1, EDIL3, EEA1, EEF1A1, EEF1B2, EEF1D, EEF1G, EEF2, EFEMP1, EFEMP2, EFHD2, EFNB1, EFTUD2, EGFR, EHD1, EHD2, EIF2A, EIF2B1, EIF2S1, EIF2S3, EIF3A, EIF3B, EIF3D, EIF3E, EIF3F, EIF3G, EIF3H, EIF3I, EIF3J, EIF3K, EIF3L, EIF3M, EIF4A1, EIF4A2, EIF4B, EIF4E, EIF4G1, EIF4G2, EIF5A, EIF6, ELAVL1, ELOB, ELOC, EMILIN1, EMILIN2, EML2, EML4, ENAH, ENDOD1, ENG, ENO1, ENO2, ENO3, ENOPH1, ENPP2, EPDR1, EPHA5, EPHB4, EPRS1, EPS15L1, ERAP1, ERAP2, ERH, ERO1A, ERP29, ERP44, ESD, ESYT1, ETF1, ETHE1, EXT1, EXT2, EXTL2, EZR, F10, F2, F5, FABP3, FABP5, FAH, FAHD1, FAHD2A, FAM184A, FAM20B, FAM20C, FAM3C, FAM81A, FAP, FARSA, FARSB, FAS, FASN, FBLN1, FBLN2, FBLN5, FBLN7, FBN1, FCGRT, FDPS, FERMT2, FGF7, FGFR1, FH, FHL1, FHL2, FHL3, FKBP10, FKBP1A, FKBP2, FKBP3, FKBP4, FKBP7, FKBP9, FLG2, FLII, FLNA, FLNB, FLNC, FLOT1, FLOT2, FLRT2, FMOD, FN1, FNTA, FNTB, FRRS1, FSCN1, FST, FSTL1, FSTL3, FTH1, FTL, FTO, FUCA1, FUCA2, G3BP1, G6PD, GAA, GABARAPL2, GALC, GALM, GALNS, GALNT1, GALNT10, GALNT16, GALNT2, GALNT5, GALNT7, GANAB, GAPDH, GART, GAS6, GASK1B, GATD3, GBA1, GBE1, GBP1, GC, GCLC, GCNT1, GDF15, GDF6, GDI1, GDI2, GET3, GFPT1, GFUS, GGCT, GGH, GGT5, GJA1, GLA, GLB1, GLG1, GLO1, GLOD4, GLRX, GLRX3, GLUD1, GM2A, GMFB, GMPR2, GNA11, GNAI2, GNB1, GNB2, GNG12, GNPDA1, GNPDA2, GNPNAT1, GNPTG, GNS, GOLM1, GOT1, GOT2, GPC1, GPC6, GPI, GPNMB, GPS1, GPX1, GPX3, GRB2, GREM1, GRN, GRPEL1, GSDMA, GSN, GSPT1, GSR, GSS, GSTM2, GSTM3, GSTM4, GSTO1, GSTP1, GSTT1, GUK1, GUSB, GYG1, GYS1, GYS2, H2AC21, H3C15, H4C1, H6PD, HADH, HAGH, HAPLN1, HAPLN3, HARS1, HBA1, HDDC2, HDGF, HDHD2, HDLBP, HEBP1, HEBP2, HEG1, HEXA, HEXB, HGF, HHIP, HIBADH, HIBCH, HINT1, HK1, HLA-A, HLA-B, HLA-C, HMBS, HMCN1, HMGB1, HMGB2, HMGB3, HMGCS1, HMOX1, HNRNPA1, HNRNPA2B1, HNRNPAB, HNRNPC, HNRNPD, HNRNPDL, HNRNPF, HNRNPK, HNRNPL, HNRNPU, HPRT1, HPX, HRNR, HS1BP3, HSD17B4, HSP90AA1, HSP90AB1, HSP90B1, HSPA13, HSPA2, HSPA4, HSPA5, HSPA6, HSPA8, HSPA9, HSPB1, HSPB6, HSPD1, HSPE1, HSPG2, HSPH1, HTRA1, HYI, HYOU1, IAH1, IARS1, IARS2, ICAM1, ICOSLG, IDE, IDH1, IDI1, IDS, IDUA, IFI30, IFT25, IGF2R, IGFBP1, IGFBP2, IGFBP3, IGFBP4, IGFBP5, IGFBP6, IGFBP7, IL1RAP, IL6, IL6ST, ILF2, ILF3, IMPA1, IMPDH2, INHBA, INPP1, IPO5, IPO7, IPO9, IQGAP1, IQGAP2, ISG15, ISLR, ISOC1, ISOC2, IST1, ISYNA1, ITGA2, ITGA3, ITGA5, ITGAV, ITGB1, ITGB5, ITGBL1, ITIH2, ITIH3, ITIH4, ITM2B, JAG1, JAM3, JMJD8, JRK, JUP, KARS1, KATNAL2, KCTD12, KCTD16, KDELR2, KDELR3, KIF5B, KITLG, KLC1, KNG1, KPNA3, KPNA4, KPNB1, KRT1, KRT10, KRT14, KRT16, KRT17, KRT18, KRT19, KRT2, KRT31, KRT4, KRT5, KRT6A, KRT6B, KRT6C, KRT7, KRT73, KRT78, KRT9, KTN1, KYAT3, LACRT, LACTB2, LAMA1, LAMA2, LAMA4, LAMA5, LAMB1, LAMB2, LAMC1, LAMP1, LAMP2, LAMTOR3, LANCL1, LAP3, LARS1, LASP1, LCN1, LDHA, LDHAL6B, LDHB, LDLR, LECT2, LGALS1, LGALS3, LGALS3BP, LGMN, LHPP, LIF, LIPA, LMAN2, LMNA, LMNB1, LMNB2, LNPEP, LOX, LOXL1, LOXL2, LOXL3, LRP1, LRP10, LRP2, LRP8, LRPAP1, LRPPRC, LRRC17, LRRC32, LRRC59, LSM2, LSM8, LTA4H, LTBP1, LTBP2, LTBP3, LTBP4, LTF, LUM, LXN, LY96, LYPLA1, LYZ, MACF1, MACROH2A1, MAMDC2, MAN1A1, MAN1B1, MAN2A1, MAN2B1, MAN2B2, MANBA, MANF, MAP1B, MAP4, MAP7D3, MAPK1, MAPK14, MAPK15, MAPRE1, MARCKS, MASP1, MAT2A, MAT2B, MATN2, MBTPS1, MCAM, MDH1, MDH2, MDK, MDN1, ME1, ME2, MEGF8, MELTF, MEMO1, MESD, METRNL, MFAP2, MFAP4, MFAP5, MFGE8, MGAT1, MGAT2, MGAT5, MGP, MIA3, MICB, MIF, MINPP1, MME, MMP1, MMP10, MMP12, MMP14, MMP19, MMP2, MND1, MOXD1, MRC2, MSN, MSRA, MTPN, MVD, MVP, MXRA8, MYADM, MYDGF, MYG1, MYH10, MYH14, MYH9, MYL1, MYL6, MYL9, MYO5B, MYOF, MYOM1, NAA15, NAA25, NACA, NADSYN1, NAE1, NAGA, NAGK, NAGLU, NAGPA, NAMPT, NANS, NAP1L1, NAP1L4, NAPA, NARS1, NASP, NAXE, NCAM2, NCSTN, NECTIN2, NEDD8, NEFL, NEGR1, NEO1, NES, NEU1, NFASC, NHLRC3, NIBAN1, NIBAN2, NID1, NID2, NIF3L1, NIPSNAP3A, NIT1, NIT2, NLN, NME1, NME2, NNMT, NPC1, NPC2, NPEPL1, NPEPPS, NPM1, NPTX1, NPTX2, NQO1, NQO2, NRBP1, NRCAM, NRDC, NRG1, NRP1, NRP2, NSFL1C, NT5C, NT5C2, NT5DC1, NT5E, NTM, NTN4, NUCB1, NUCB2, NUCKS1, NUCLEOLIN, NUDC, NUDT1, NUDT2, NUDT21, NUDT5, NUTF2, OAF, OAT, OGN, OLA1, OLFML1, OLFML2B, OLFML3, OLIG3, OMD, OPTN, OS9, OSBP, OSMR, OSTF1, OTUB1, OXCT1, P3H1, P3H3, P3H4, P4HA1, P4HA2, P4HB, PA2G4, PABPC1, PABPC4, PACSIN2, PAFAH1B1, PAFAH1B2, PAFAH1B3, PAICS, PALLD, PAM, PAMR1, PAPPA, PARK7, PARVA, PBDC1, PCBD1, PCBP1, PCBP2, PCDH10, PCDH12, PCDHGA10, PCLO, PCMT1, PCNA, PCOLCE, PCOLCE2, PCSK9, PCYOX1, PDAP1, PDCD1LG2, PDCD6, PDCD6IP, PDGFD, PDGFRA, PDGFRB, PDGFRL, PDIA3, PDIA4, PDIA5, PDIA6, PDLIM1, PDLIM5, PDLIM7, PDXK, PEA15, PEBP1, PEPD, PFAS, PFDN2, PFDN5, PFKL, PFKP, PFN1, PFN2, PGAM1, PGD, PGK1, PGK2, PGLS, PGM1, PGM2, PGM2L1, PGM3, PGP, PHGDH, PHOX2B, PHPT1, PI16, PI4K2A, PICALM, PIK3IP1, PIP, PIR, PITHD1, PITPNA, PITPNB, PITRM1, PKM, PLA2G15, PLAT, PLAUR, PLBD2, PLCB3, PLCH1, PLD3, PLEC, PLIN3, PLOD1, PLOD2, PLOD3, PLPP1, PLS1, PLS3, PLSCR3, PLTP, PLXDC2, PLXNB2, PNP, PNPO, PODN, POFUT1, POFUT2, POFUT4, POGLUT2, POGLUT3, POSTN, POTEI, POTEJ, PPA1, PPA2, PPARD, PPIA, PPIB, PPIC, PPIF, PPIL1, PPIL3, PPIP5K2, PPM1F, PPP1CA, PPP1CB, PPP1R14B, PPP1R7, PPP2CB, PPP2R1A, PPP2R2A, PPP3CA, PPP5C, PPP6C, PPT1, PRCP, PRDX1, PRDX2, PRDX3, PRDX4, PRDX5, PRDX6, PRELP, PREP, PREPL, PRG4, PRKAR1A, PRKCSH, PRMT1, PRNP, PROCR, PROS1, PRPF19, PRSS23, PSAP, PSAT1, PSG1, PSG2, PSG3, PSG4, PSG5, PSMA1, PSMA2, PSMA3, PSMA4, PSMA5, PSMA6, PSMA7, PSMB1, PSMB10, PSMB2, PSMB3, PSMB4, PSMB5, PSMB6, PSMB7, PSMB8, PSMB9, PSMC1, PSMC2, PSMC3, PSMC4, PSMC5, PSMC6, PSMD1, PSMD10, PSMD11, PSMD12, PSMD13, PSMD14, PSMD2, PSMD3, PSMD4, PSMD5, PSMD6, PSMD7, PSMD8, PSMD9, PSME1, PSME2, PSME3, PSMG1, PSPH, PTBP1, PTBP2, PTGDS, PTGES3, PTGFRN, PTGR1, PTK7, PTMA, PTMS, PTN, PTPA, PTPRF, PTPRG, PTPRK, PTPRM, PTPRS, PTTG1IP, PTX3, PUDP, PURA, PURB, PVR, PWP1, PXDN, PYCARD, PYGB, PYGL, PZP, QDPR, QPCT, QPRT, QSOX1, QSOX2, RAB10, RAB11B, RAB15, RAB1A, RAB2A, RAB35, RAB5C, RAB7A, RABL2B, RAC1, RACK1, RAD23A, RAD23B, RALA, RALY, RAN, RANBP1, RANBP6, RAP1B, RAP2B, RARRES2, RARS1, RBBP4, RBBP7, RBM3, RBMX, RBP4, RCC2, RCN1, RCN2, RCN3, RDX, RECK, REXO2, RGMB, RHOA, RHOC, RMDN1, RNASE4, RNASET2, RNH1, RNPEP, RO60, ROBO1, ROPN1, RP2, RPE, RPL10A, RPL11, RPL12, RPL14, RPL17, RPL18, RPL18A, RPL22, RPL23, RPL23A, RPL24, RPL27, RPL27A, RPL28, RPL3, RPL30, RPL35A, RPL38, RPL4, RPL5, RPL7, RPL7A, RPL9, RPLP0, RPLP1, RPLP2, RPN2, RPS10, RPS11, RPS12, RPS13, RPS14, RPS15, RPS15A, RPS16, RPS17, RPS18, RPS19, RPS2, RPS20, RPS21, RPS23, RPS24, RPS25, RPS28, RPS3, RPS3A, RPS4X, RPS5, RPS6, RPS7, RPS8, RPS9, RPSA, RRAGC, RRAS2, RRBP1, RSU1, RTCA, RTN1, RTN3, RTN4, RTRAF, RUVBL1, RUVBL2, S100A10, S100A11, S100A13, S100A16, S100A4, S100A6, S100A7, S100A8, S100A9, SAE1, SBDS, SBSN, SCARB2, SCG2, SCN11A, SCP2, SCPEP1, SCRN1, SCUBE3, SDCBP, SDF2, SDF4, SDHA, SEC13, SEC22B, SEC23A, SEC24A, SEC24C, SEC24D, SEC31A, SECTM1, SELENBP1, SELENOM, SELENOP, SEMA3A, SEMA3C, SEMA4B, SEMA5A, SEMA7A, SEPHS1, SERBP1, SERINC1, SERPINA3, SERPINA7, SERPINA9, SERPINB1, SERPINB12, SERPINB2, SERPINB3, SERPINB6, SERPINB7, SERPINB8, SERPINB9, SERPINC1, SERPIND1, SERPINE1, SERPINE2, SERPINF1, SERPINF2, SERPING1, SERPINH1, SERPINI1, SET, SEZ6L2, SF3B1, SF3B3, SFN, SFPQ, SFRP1, SFRP4, SGCE, SGSH, SH3BGRL, SH3BGRL3, SHISA5, SHISA6, SHMT2, SIAE, SIL1, SIRPA, SKIC8, SKP1, SLC16A3, SLC1A5, SLC27A1, SLC2A1, SLC38A2, SLC39A10, SLC3A2, SLC44A1, SLC44A2, SLIT2, SLIT3, SMPD1, SMPDL3A, SMS, SND1, SNED1, SNRPA, SNRPD1, SNRPD2, SNRPD3, SNRPE, SNTB2, SNX12, SNX6, SOD1, SOD2, SOD3, SORD, SPARC, SPARCL1, SPOCK1, SPON1, SPON2, SPPL2A, SPTAN1, SPTBN1, SRM, SRP14, SRPX, SRPX2, SRSF1, SSB, SSBP1, SSC5D, SSRP1, STAT1, STC1, STC2, STIP1, STMN1, STOM, STOML3, STRAP, STRBP, STX12, SUB1, SUCLG2, SULF1, SULF2, SUMF1, SUMF2, SUMO1, SUMO2, SUPT16H, SUSD2, SVEP1, SWAP70, SYNCRIP, SYPL1, TAGLN, TAGLN2, TALDO1, TARS1, TATDN1, TAX1BP3, TBCA, TBCB, TCN2, TCP1, TDRD15, TF, TFG, TFPI, TFPI2, TFRC, TGFB1, TGFB2, TGFBI, TGFBR3, TGM2, TGM3, TGOLN2, TGS1, THBS1, THBS2, THBS3, THOP1, TIGAR, TIMP1, TIMP2, TINAGL1, TIPRL, TK2, TKT, TLL2, TLN1, TM4SF1, TMCC1, TMEM106B, TMEM130, TMEM132A, TMOD3, TMSB10, TMSB4X, TNFAIP6, TNFRSF10B, TNFRSF11B, TNFRSF21, TNPO1, TNXB, TOLLIP, TOM1, TOR1B, TP53I3, TPBG, TPD52L2, TPI1, TPM1, TPM2, TPM3, TPM4, TPP1, TPP2, TPR, TPST1, TPT1, TRAP1, TRAPPC3, TRAPPC6B, TREH, TRIM28, TSLIG1, TSN, TSNAX, TSPAN14, TSPAN3, TSPAN4, TSPYL2, TTBK1, TTYH3, TUBA1A, TUBA1C, TUBA4A, TUBA4B, TUBB, TUBB3, TUBB4B, TUBB6, TUFM, TWF1, TWF2, TWSG1, TXN, TXNDC12, TXNDC16, TXNDC17, TXNDC5, TXNL1, TXNRD1, TXNRD2, U2AF2, UAP1, UBA1, UBA2, UBAC2, UBE2D3, UBE2I, UBE2K, UBE2L3, UBE2L6, UBE2N, UBE2V1, UBE2V2, UBE3B, UBLCP1, UBR2, UCHL1, UCHL3, UFC1, UFD1, UFM1, UGDH, UGGT1, UGP2, ULBP2, UROD, USO1, USP14, USP15, USP5, USP7, UTS2, VAC14, VAPA, VARS1, VASN, VASP, VAT1, VBP1, VCAN, VCL, VCP, VEGFA, VIM, VIT, VLDLR, VNN1, VPS26A, VPS26B, VPS29, VPS35, VTN, VWA1, WARS1, WASHC4, WDR1, WDR77, WIZ, XPNPEP1, XPNPEP3, XPO1, XPOT, XRCC5, XRCC6, XXYLT1, XYLT1, XYLT2, YARS1, YBX1, YKT6, YWHAB, YWHAE, YWHAG, YWHAH, YWHAQ, YWHAZ, ZC3H6, ZG16B, ZPR1, ZYX

Column: 41598_2020_61886_MOESM2_ESM.xlsx-Unique_Elements_in_Secretomes-N_vs_H
Caption: Secretome analyses identified a total of 2,**1**  Dataset 1
Genes (94): A2M, AARS1, ABHD14A, ADAM19, AKR1E2, ARG1, ARL8B, ATP6AP2, ATP6V1C1, BPNT2, BTD, CA11, CDK5RAP2, CHST11, CHST3, CLN3, COL21A1, CRYAB, CST6, CTSZ, DARS1, DCLK1, DDX3X, DYNC1H1, EIF3J, EIF3M, EIF4B, F2, FAM180A, FGF7, FLRT2, GOLM1, GSTM2, H2BC12, H6PD, HAPLN1, HGF, HTR3D, IARS2, IPO4, ITGA5, LARP1B, LGALS1, LOXL2, LTBP4, MACF1, MACROH2A1, MAN2B1, MAN2B2, MAP7D3, MESD, MND1, MOB1B, MVD, NEGR1, NID1, NIT1, NPC2, NPEPL1, NT5C, NUCKS1, OLFML2B, OSTF1, OVCA2, PALLD, PCDHGA10, PDIA5, PIK3IP1, PLCB3, PPIP5K2, PPP1R12A, PPP6C, PSMD5, PURB, RAD23A, RPL38, RPS23, RPS24, RRAGC, SCG2, SCPEP1, SEC14L2, SELENOP, SERPINA10, SF3B1, SFRP1, SHISA5, SLC38A2, SLC39A10, SLIT2, SRM, TKT, TNXB, VAT1

Column: 41598_2020_61886_MOESM2_ESM.xlsx-Unique_Elements_in_Secretomes-N_vs_NR
Caption: Secretome analyses identified a total of 2,**1**  Dataset 1
Genes (169): ACAA2, ACTN2, ACTN4, ADAM10, ADAM12, ADAMTS5, ADH1B, AGRN, AHSA1, AKAP12, AKR1A1, AKR1B1, AP1G1, ARHGAP1, ARHGDIA, ARHGDIB, ARPC3, B3GNT2, BMP1, BPGM, BPIFA1, C16orf89, CAB39, CAB39L, CAPNS1, CAST, CBR1, CCT3, CCT4, CD109, CD47, CFH, CHPF, CLN5, CNN2, COL11A1, COL12A1, COL18A1, COL22A1, COL4A2, COL6A1, COPA, COPS4, COPZ1, CORO1C, CRABP2, CREG1, CRELD2, CTSB, CYFIP1, CYTL1, DCTN1, DCUN1D1, DNAJC3, DNPEP, DPP4, DPP9, DPYSL2, DSG1, DYNC1I2, EIF3F, ELOB, ENDOD1, ETHE1, EXTL2, F5, FARSB, FCGRT, FDPS, FHL3, FN1, FUCA2, GASK1B, GBA1, GBP1, GFPT1, GLT8D2, GM2A, GSTT1, HAPLN3, HHIP, HLA-C, HSD17B4, HSPA2, HSPA8, IARS1, IFT25, IQGAP1, ISYNA1, LACRT, LIPG, LOXL1, MAMDC2, MAP4, MBTPS1, MCAM, ME1, MFAP4, MMP19, MSN, MYADM, MYG1, MYH10, NAPA, NECTIN2, NME2, NUDT5, OLA1, P4HA1, PCDH10, PDCD6IP, PDIA3, PDIA4, PFDN2, PFN1, PI16, PLCH1, PPA1, PPIL1, PPIL3, PRDX2, PRDX4, PRKCSH, PRNP, PRPF19, PRPS1, PSMC5, PSMD11, PSMD2, PSME2, PTGES3, PTGFRN, PTPA, RAB15, RAB6A, RALA, RHOC, RPL24, RPL28, RPL5, RPS11, RUVBL2, S100A11, SCRN1, SERPINB7, SERPINF1, SERPINI1, SMS, SNRPA, SNRPD1, SOD3, SORD, SYPL1, TBCB, THBS2, TMEM130, TPD52L2, TPM2, TPM3, TPM4, TPST1, TSN, TUBA1B, TWF1, UBA2, UBE2N, UCHL1, XRCC6, XXYLT1

Column: 41598_2020_61886_MOESM2_ESM.xlsx-Unique_Elements_in_Secretomes-H_vs_HR
Caption: Secretome analyses identified a total of 2,**1**  Dataset 1
Genes (73): ABCF1, ABHD11, ALDH16A1, AMIGO2, ANK3, ARPC5L, ASPH, CAVIN1, CD14, CD300LD, CD93, CDO1, CFB, CKAP4, CKB, COL4A3, CP, CRK, CTH, CYB5R3, FASN, FLOT1, FTO, GABARAPL2, GLG1, HEG1, IDH1, IGFBP7, IL1RAP, IQGAP2, ITIH2, ITIH4, KDELR2, LAMA4, LAMTOR3, LOX, LRP10, MVP, NARS1, NPTX2, NUCB1, PAFAH1B1, PAFAH1B2, PGF, PI4K2A, PLOD1, POFUT4, PPP5C, PRDX1, PRDX3, PSMD1, PTMS, RABL2B, SECTM1, SEPTIN9, SERPINE2, SFPQ, SLC2A3, SND1, SNED1, SNX12, SNX6, TIMP2, TMEM106B, TNPO1, TOLLIP, TRAP1, TSPAN14, TUBB4B, TUBB6, TXNDC16, VPS26A, VWA1

Column: 41598_2020_61886_MOESM2_ESM.xlsx-Unique_Elements_in_Secretomes-NR_vs_HR
Caption: Secretome analyses identified a total of 2,**1**  Dataset 1
Genes (45): ACAT2, AHNAK, AMDHD2, AP1M1, C1R, C1RL, CD248, COLGALT1, CPD, CST3, CTSF, DPYSL3, DYNLL1, HNRNPK, ILF2, ILF3, ISLR, KLC1, KPNA4, LMNA, LRPAP1, MAN1B1, MAT2B, NADSYN1, NASP, OPTN, PPA2, PSMC1, PVR, QSOX2, RANBP6, RRBP1, S100A4, SNRPD3, SPOCK1, SRPX2, SUMF1, TCN2, TGFBI, TNFRSF10B, TRIM28, UCHL3, USO1, VBP1, XPNPEP1
